Paper: PMC6398173
Gene lists read by software from the paper's tables and supplementary files (Rummagene). Names were converted to human gene symbols, whatever the organism studied; row order is not kept.

Column: oncotarget-10-930-s003.docx-0-Target
Caption: ng/μl. The DNA samples were hybridized to the custom amplicons across 45 target genes (**Supplementary Table 3**)
Genes (6): ZFX CWH43 MAP2K2 CASP8 EPHB3 SH3BP1

Column: oncotarget-10-930-s003.docx-1-MAP2K2
Caption: ng/μl. The DNA samples were hybridized to the custom amplicons across 45 target genes (**Supplementary Table 3**)
Genes (5): MAP2K2 KIT NNT GNA11 SF3B1

Column: oncotarget-10-930-s003.docx-3-RAC1
Caption: ng/μl. The DNA samples were hybridized to the custom amplicons across 45 target genes (**Supplementary Table 3**)
Genes (9): DICER1 TP53 SETD2 RB1 RAC1 NF1 GNAQ DDX3X MAP2K1

Column: oncotarget-10-930-s003.docx-4-NF1
Caption: ng/μl. The DNA samples were hybridized to the custom amplicons across 45 target genes (**Supplementary Table 3**)
Genes (5): NF1 BRAF CDKN2A NRAS ARID2

Column: oncotarget-10-930-s003.docx-6-HDAC9
Caption: ng/μl. The DNA samples were hybridized to the custom amplicons across 45 target genes (**Supplementary Table 3**)
Genes (5): HDAC9 TP53 CHD4 PTEN SETD2

Column: oncotarget-10-930-s003.docx-7-SETD2
Caption: ng/μl. The DNA samples were hybridized to the custom amplicons across 45 target genes (**Supplementary Table 3**)
Genes (6): RB1 CTNNB1 PPP6C HRAS SETD2 DDX3X

Column: oncotarget-10-930-s003.docx-8-ARID2
Caption: ng/μl. The DNA samples were hybridized to the custom amplicons across 45 target genes (**Supplementary Table 3**)
Genes (15): DDX3X CHD4 HDAC9 CDKN2A DICER1 MAP2K2 KIT GNA11 EPHB3 ARID2 CTNNB1 CASP8 RB1 NF1 HRAS

Column: oncotarget-10-930-s003.docx-9-NF1
Caption: ng/μl. The DNA samples were hybridized to the custom amplicons across 45 target genes (**Supplementary Table 3**)
Genes (21): RNF185 RPS14 RPL29 RALY CHCHD2 PPP6C NF1 ZNF778 MRPS31 PES1 TP53 RB1 TERT RPS27 BLCAP SH3BP1 NFKBIE KBTBD8 SF3B1 NSUN6 ZFX
